Paper: PMC9349450
Gene lists read by software from the paper's tables and supplementary files (Rummagene). Names were converted to human gene symbols, whatever the organism studied; row order is not kept.

Column: EHF2-9-2937-s001.docx-2-Hub_gene; EHF2-9-2937-s001.docx-3-MNC; EHF2-9-2937-s001.docx-3-Degree
Caption: Please see the **Supporting Information**  Table S1. The top gene ontology categories enriched with shared genes between COVID‐19 and HF Table S2. The top pathways enriched with common genes between COVID‐19 and HF from four databases Table S3. Topological analysis for top 10 hub genes where the network density is 0.379, heterogeneity 0.487 and centralization 0.339. Table S4. The top 10 genes rank according to seven cytoHubba algorithms. Figure S1. The expression of the highest‐ranked TF which are implicated in shared transcriptional regulation  Click here for additional data file
Genes (10): TLR4, STAT3, IL10, CXCL8, TLR2, IL1B, TP53, CCL20, TLR1, CXCL10

Column: EHF2-9-2937-s001.docx-3-MCC
Genes (10): CXCL10, CCL4, TLR1, IL10, STAT3, TLR4, CXCL8, IL1B, CCL20, TLR2

Column: EHF2-9-2937-s001.docx-3-EPC
Genes (10): STAT3, TLR1, IL1B, CCR2, TLR4, CXCL2, TLR2, CXCL8, IL10, CXCL1

Column: EHF2-9-2937-s001.docx-3-BottleNeck
Genes (10): IL10, MT-CO2, CCL20, MYD88, TLR2, BCL2, CXCL10, STAT3, CXCL8, TLR4

Column: EHF2-9-2937-s001.docx-3-EcCentricity
Genes (10): TLR4, CXCL10, MYD88, MT-CO2, TP53, TLR2, BCL2, IL10, CCL20, STAT3

Column: EHF2-9-2937-s001.docx-3-Closeness
Genes (10): STAT3, TP53, TLR2, MYD88, CXCL8, IL1B, TLR4, CXCL10, TLR1, IL10
